Paper: PMC3924251
Source: Rummagene, which extracts columns of genes from supplementary tables. Genes are given as human symbols even where the study used another organism, and not in the table's order.

Column: CG-14-568.nxml--Gene
Genes (11): ACE, APOE, BDNF, CCK, COMT, DRD2, DRD3, GBA1, MAOB, OPRM1, SLC6A3
